Paper: PMC5350208
Source: Rummagene, which extracts columns of genes from supplementary tables. Genes are given as human symbols even where the study used another organism, and not in the table's order.

Column: 10143_2016_Article_757.nxml--Spinal_level
Caption: In total, 38 of the 76**2**  Accuracy of CPS placementMediallyC2C3C4C5C6C7T1T2T3Total
Genes (7): C5, C6, SLC25A5, C3, C4A, C2, C7
